Gene lists read by software from the paper's tables and supplementary files (Rummagene). Names were converted to human gene symbols, whatever the organism studied; row order is not kept.

Genes (7): CXCL2 CXCL3 CXCL8 EDN2 GAPDH IFIT2 IL6
Column: ijms-21-06268.nxml--Genes
Caption: using the Applied Biosystem. The primers used for each selected gene are listed in **Table 1**  Primers used for RT-PCRCXCL3CXCL2IL-6GAPDHIFNλ1IFNλ2IFIT2EDN2ITGα5CXCL8

Paper: PMC7503638
